Gene lists read by software from the paper's tables and supplementary files (Rummagene). Names were converted to human gene symbols, whatever the organism studied; row order is not kept.

Genes (27): ALCAM, ANPEP, CD14, CD19, CD34, CD44, CD59, CD9, ITGB1, KIT, KLF4, LIN28A, MCAM, MME, MYC, NANOG, NCAM1, NGFR, NT5E, PECAM1, PTPRC, SLAMF1, SOX2, SPN, TFRC, THY1, VCAM1
Column: fphys-08-00999.nxml--Human_dental_tissue-derived_mesenchymal_stem_cells
Caption: are completed in 5- to 6-year-old children, and these teeth are lost around age **1**  Summary of characteristics of human dental tissue-derived mesenchymal stem cellsMarkerCD9CD10CD13CD29CD44CD56CD59CD71CD73CD90CD105CD106CD117CD146CD166CD271CD11bCD14CD19CD31CD34CD43CD45CD150OCT3/4SOX2NANOGc-MycKLF4LIN28STRO-1SSEA-3SSEA-4TRA-1-60Dif. PotentialRefs.

Paper: PMC5724083
